Paper: PMC12566883
Source: Rummagene, which extracts columns of genes from supplementary tables. Genes are given as human symbols even where the study used another organism, and not in the table's order.

Column: pathogens-14-01066.nxml-Table_1-Gene_Symbol
Genes (6): ACTB NDUFV2 SOD1 PSMD4 DNMBP GAPDH
